Paper: PMC11735405
Gene lists read by software from the paper's tables and supplementary files (Rummagene). Names were converted to human gene symbols, whatever the organism studied; row order is not kept.

Column: 41588_2024_2022_MOESM3_ESM.xlsx-Table_S8-Supplementary_Table_8_Thirty-three_antiviral_ISGs
Genes (11): ADARB1, APOBEC3A, APOBEC3C, APOBEC3G, APOBEC3H, CD74, DDIT4, DDX60, GBP1, GBP2, GBP4

Column: 41588_2024_2022_MOESM3_ESM.xlsx-Table_S8-Unnamed_2
Genes (11): GBP5, HERC5, IFI27, IFI44L, IFI6, IFIT1, IFIT2, IFIT3, IFITM1, IFITM2, IFITM3

Column: 41588_2024_2022_MOESM3_ESM.xlsx-Table_S8-Unnamed_3
Genes (11): ISG15, ISG20, LGALS3BP, LY6E, OAS1, OAS3, OASL, RIN2, RSAD2, SAMHD1, SERINC5
